Paper: PMC11337220
Gene lists read by software from the paper's tables and supplementary files (Rummagene). Names were converted to human gene symbols, whatever the organism studied; row order is not kept.

Column: supplementary_tables_bbae410.xlsx-Table_S3-Unnamed_1
Genes (47): AHR, AREG, ARG1, BATF, CCL3, CD1B, CD4, CD5, CD68, CD9, CEACAM8, CEBPA, CSF1R, CSF2, CST5, CXCR3, CXCR4, FCGR3A, FLT3, GNLY, ID2, IDO1, IFNA1, IFNG, IL10, IL17A, IL1R1, IL21, IL2RA, IL4, IRF4, ISG20, ITGAM, KLRD1, LILRA4, MBP, MME, NCAM1, NFIL3, PI3, REL, STAT1, STAT3, TBX21, TLR1, TLR7, ZBTB16

Column: supplementary_tables_bbae410.xlsx-Table_S3-Unnamed_2
Genes (47): BATF, BCL6, CCL4, CCR4, CD163, CD1C, CD69, CD8A, CXCR5, ENTPD1, EOMES, FCGR2A, FCGR3A, FUT4, GATA3, GZMA, GZMB, HNMT, ID2, IFNB1, IFNG, IFNGR1, IL10, IL13, IL17A, IL17F, IL1B, IL2, IL3RA, IL4, IL5, IRF5, ITGAE, ITGAL, KIT, KLRB1, LTF, NFKB1, PRSS33, PTPRC, RNASE2, STAT4, STAT6, TBX21, TGFB1, TLR1, TLR9

Column: supplementary_tables_bbae410.xlsx-Table_S3-Unnamed_3
Genes (44): ANPEP, CCL5, CCR4, CCR8, CD24, CD27, CXCR3, EPX, FCGR1A, FCGR3A, FLT3, GATA3, GFI1, GZMB, HIF1A, HNMT, ICOS, IL10, IL13, IL17F, IL1A, IL22, IL4, IL5, IL6, IL7R, IL9, IRF4, ITGAM, ITGAX, KIT, MAF, MSR1, NCAM1, NT5E, RORC, STAT1, TBX21, TCF4, TGFB1, TLR3, TLR9, TNF, TNFRSF8

Column: supplementary_tables_bbae410.xlsx-Table_S3-Unnamed_4
Genes (39): CCL3, CCR6, CD101, CD14, CD28, CD33, CD69, CD80, CLEC4C, CR1, CXCL8, CXCR6, FCGR3A, GATA2, GZMA, GZMK, ID2, IKZF2, IL13, IL17C, IL1B, IL2RB, IL4, IL5, IL7R, IL9, IRF4, IRF8, LTA, MAST2, MRC1, NCAM1, NCR1, NFKBIZ, PDCD1, PTGDR2, STAT6, TBX21, TGFB1

Column: supplementary_tables_bbae410.xlsx-Table_S3-Unnamed_5
Genes (34): AREG, CCR1, CD209, CD40, CD69, CD86, GZMB, GZMM, HAVCR1, HLA-DRB1, IL10, IL17A, IL1R1, IL21R, IL22, IL6, IRF4, ISG20, KLRB1, KLRD1, MAST2, NCAM1, NCR2, NOS2, NRP1, RORA, RUNX1, SPN, STAT3, STAT5B, TCF7, TGFB1, TNF, TNFRSF9

Column: supplementary_tables_bbae410.xlsx-Table_S3-Unnamed_6
Genes (31): B3GAT1, CCR5, CD160, CD33, CEACAM1, CLEC7A, CLEC9A, CXCR4, FCGR1A, GZMK, HLA-DRA, HLA-DRB1, IFNG, IL12RB1, IL13, IL15, IL17RB, IL1A, IL1R2, IL26, IL2RB, IL6, ITGA4, MAST2, NCR3, NGF, PRF1, RORA, TBX21, TCF7, TNFRSF4

Column: supplementary_tables_bbae410.xlsx-Table_S3-Unnamed_7
Genes (22): CD38, CEACAM8, CSF2RA, CXCR6, FCER1A, HLA-DRB5, IFNG, IL10, IL12RB1, IL1B, IL21, IL23A, IL23R, IL33R, KLRB1, LAG3, LIN37, RORC, SELL, THBD, TNFRSF9, TOX

Column: supplementary_tables_bbae410.xlsx-Table_S3-Unnamed_8
Genes (17): BTLA, CCR9, CD244, CD69, CEACAM6, CTLA4, IL18R1, IL2, IL3RA, KIT, LIN37, MERTK, PRF1, SIRPA, SPN, STAT3, TNF

Column: supplementary_tables_bbae410.xlsx-Table_S3-Unnamed_9
Genes (13): C5AR1, CCR7, CD226, CEACAM3, ICOS, IL3RA, IL5RA, LAMP1, PRF1, TNF, TNFRSF18, TNFSF11, VSIG4

Column: supplementary_tables_bbae410.xlsx-Table_S3-Unnamed_10
Genes (11): FCAR, HAVCR2, IL3RA, IL5RA, IL6R, KLRK1, LY75, PDCD1, PTGDR2, TNF, VPS53

Column: supplementary_tables_bbae410.xlsx-Table_S3-Unnamed_11
Genes (10): CCR3, CD207, CD93, HAVCR2, IL17RB, IL5RA, IL6R, NCR1, PTPRC, TIGIT

Column: supplementary_tables_bbae410.xlsx-Table_S3-Unnamed_12
Genes (9): CD244, CD40LG, CD70, FCER1A, IL33R, KLRG1, MRC1, NCR2, NECTIN2

Column: supplementary_tables_bbae410.xlsx-Table_S3-Unnamed_13
Genes (7): CCR2, CSF3R, FCER1A, IL33, LIN37, NCR3, PDCD1LG2

Column: supplementary_tables_bbae410.xlsx-Table_S3-Unnamed_14
Genes (5): CRLF2, CSF2RA, ENPP3, KLRG1, TLR2
